Source: Rummagene, which extracts columns of genes from supplementary tables. Genes are given as human symbols even where the study used another organism, and not in the table's order.

Genes (15): SMAD4, USP4, TMEM88, GLI3, HLF, SFRP1, CAV2, SMAD7, ZEB1, SEMA4D, SIRT4, KLF4, TGFBR2, PTEN, KLF11
Column: main.nxml--miRNAs
Caption: growth factor (TGF)-β, WNT/β-catenin, PTEN/PI3K/Akt, Hedgehog/NF-κB, PPAR-γ and NOTCH signaling pathways (Fig. 2 and **Table 1**)  miRNAs involved in the regulation of HSC activation via multiple signaling pathwaysmiR-27bFIH1HLFSIRT4SMAD2/3SMAD4KLF11SMAD7KLF4TGFBR2CAV2USP4SEMA4DTGFBR1, TGFBR2miR-146a-5pSFRP1ZEB1TMEM88miR-140-3pPTENmiR-423-5p, miR-214GLI3miR-34a/cPPAR-γmiR-489-3pADAM-17, FKBP14

Paper: PMC10311052
